Paper: PMC12648852
Source: Rummagene, which extracts columns of genes from supplementary tables. Genes are given as human symbols even where the study used another organism, and not in the table's order.

Column: 40001_2025_Article_3430.nxml-Table_2-Variables
Genes (5): ACSL4, OCA2, IL17A, IL6, CRP
